Source: Rummagene, which extracts columns of genes from supplementary tables. Genes are given as human symbols even where the study used another organism, and not in the table's order.

Genes (30): HYCC1, CHEK2, CYP19A1, CDH18, POLE, MAP2K4, KIT, EPHA2, SRSF2, ALB, MYC, FAT2, MET, MPL, TERT, EPHB1, MSH6, STAT3, MCL1, PARP1, ARID2, IDH1, AR, SPTA1, BTG1, PIK3CA, PDGFRA, CDKN1B, JAK1, DNMT3A
Column: fonc-15-1507454.nxml-Table_2-Cancer_Type

Genes (24): MIB1, LRP1B, EGFR, TSC2, PMS2, CREBBP, MCL1, ERBB3, MYC, RAD51, MAP3K1, CDKN2A, RECQL, HYCC1, CDKN2B, MET, CDKN1B, DUSP22, KIT, TP53, NRXN1, KRAS, CHEK2, TERT
Column: fonc-15-1507454.nxml-Table_3-Cancer_Type

Paper: PMC12206767
